Gene lists read by software from the paper's tables and supplementary files (Rummagene). Names were converted to human gene symbols, whatever the organism studied; row order is not kept.

Genes (11): DLG1 TERT LETM1 TRPS1 RAI1 CREBBP FANCL GATA3 NDN SHANK3 TNFRSF4
Column: 1755-8166-5-9.nxml--Genes

Paper: PMC3284449
